Gene lists read by software from the paper's tables and supplementary files (Rummagene). Names were converted to human gene symbols, whatever the organism studied; row order is not kept.

Genes (13): CTNND1, FZD7, GPC3, HAX1, IRF1, MYC, PRC1, PTEN, SOX9, WIF1, ZEB1, ZEB2, ZIC1
Column: fmolb-11-1378386.nxml-TABLE_1-Pathway

Genes (11): BTG3, CDH2, CHD2, FBP1, HADHA, HOXD8, KIFC1, RAB18, SEMA4C, SNAI1, VGLL4
Column: fmolb-11-1378386.nxml-TABLE_2-Direct_target

Paper: PMC10995332
